Gene lists read by software from the paper's tables and supplementary files (Rummagene). Names were converted to human gene symbols, whatever the organism studied; row order is not kept.

Genes (6): GSTK1, CIDEC, ADGRV1, MME, CFD, MOGAT1
Column: 12263_2012_288_MOESM3_ESM.xls-Leptin_lasso-Unnamed_4; 12263_2012_288_MOESM3_ESM.xls-leptin_EN-Unnamed_4
Caption: The results of biological function overrepresentation analysis (Ingenuity Pathway Analysis suite) demonstrating biological relevance of the genes selected by the CovProc, LASSO/ELASTIC NET and GA final models (bold in Table 2 and 3) (XLS 231 kb)

Genes (11): EIF2A, THNSL2, PERP, PITPNM2, IL13RA1, MYH9, XRCC6, TBCC, APOA4, MOGAT1, NT5E
Column: 12263_2012_288_MOESM3_ESM.xls-leptin_GA-Unnamed_4

Genes (6): APCS, CXCL1, COBL, ARL6IP5, CPB2, B3GALT1
Column: 12263_2012_288_MOESM3_ESM.xls-Timp1_lasso-Unnamed_4; 12263_2012_288_MOESM3_ESM.xls-Timp1_EN-Unnamed_4

Genes (7): ANTXR2, FSTL1, CYP17A1, CUL1, PILRA, DYNC2LI1, CYTIP
Column: 12263_2012_288_MOESM3_ESM.xls-Timp1_GA-Unnamed_4

Paper: PMC3380194
